Paper: PMC11829392 (part 4 of 4)
Gene lists read by software from the paper's tables and supplementary files (Rummagene). Names were converted to human gene symbols, whatever the organism studied; row order is not kept.

Column: 12943_2025_2226_MOESM3_ESM.xlsx-DE_tumor_BL_Pleural_Liver-gene
Genes (1995): A2M, AAK1, AAMDC, AAMP, ABCA1, ABCA3, ABCC3, ABHD11, ABHD14B, ABI2, ABLIM1, ABRACL, ACAA1, ACAA2, ACADM, ACAT1, ACBD3, ACKR3, ACLY, ACOT13, ACOT9, ACOX2, ACSL3, ACTB, ACTG1, ACTN1, ACTR1A, ACTR3, ADAM10, ADAM17, ADAM9, ADI1, ADIPOR1, ADIRF, ADPRS, ADRM1, ADSL, ADSS2, AFDN, AFF3, AFF4, AFG3L2, AGAP1, AGL, AGO2, AGO3, AGPAT2, AGPAT4, AGR2, AHCYL1, AHI1, AHNAK, AHR, AIG1, AK4, AKAP1, AKIRIN1, AKR1A1, AKR1C3, AKR7A2, AKT1, AKT3, ALDH1A1, ALDH2, ALDH6A1, ALDH7A1, ALDH9A1, ALDOA, ALG5, ALG8, ALKBH5, ALKBH7, ALYREF, AMD1, AMFR, AMIGO2, AMMECR1, AMOTL2, ANAPC11, ANAPC15, ANG, ANK3, ANKHD1, ANKRD12, ANKRD36C, ANO6, ANP32B, ANXA1, ANXA2, ANXA3, ANXA5, AP1S3, AP2A1, AP2M1, AP2S1, AP3D1, AP3M2, AP3S1, APBB2, APEX1, APLP2, APOA1, APOC1, APOE, APRT, AQP3, AR, ARF1, ARF6, ARFGAP1, ARFRP1, ARHGAP21, ARHGAP8, ARHGDIA, ARHGEF12, ARHGEF6, ARHGEF7, ARID1B, ARID5B, ARIH1, ARL16, ARL5A, ARL6IP1, ARL8B, ARMCX2, ARMCX3, ARNT2, ARPC2, ARPC3, ARPC5L, ASAP1, ASGR1, ASH2L, ATF3, ATF4, ATF5, ATG12, ATG4B, ATOSA, ATOX1, ATP1B1, ATP1B3, ATP2A2, ATP2B1, ATP2B4, ATP5F1B, ATP5F1C, ATP5F1E, ATP5IF1, ATP5MC2, ATP5ME, ATP5MF, ATP5PD, ATP5PF, ATP5PO, ATP6V0B, ATP6V0C, ATP6V0E1, ATP6V1C1, ATP6V1E1, ATP6V1G1, ATRAID, ATRX, ATXN10, ATXN2, ATXN7, AUP1, AVL9, AZGP1, AZIN1, B3GAT3, B4GALNT4, B4GALT1, B4GALT3, BACE2, BAD, BAG4, BAIAP2, BAMBI, BANF1, BASP1, BAX, BBLN, BCAM, BCAP31, BCAR3, BCL11B, BCL2L12, BCL7C, BCL9L, BCLAF1, BEND7, BEX3, BHLHE41, BID, BIRC6, BLCAP, BLTP1, BLVRB, BMPR2, BNIP2, BNIP3L, BOLA3, BPTF, BRAF, BRD2, BRD8, BRF2, BRK1, BROX, BSCL2, BSG, BST2, BTF3, BTG1, BTG2, BTG3, BZW1, C12orf57, C12orf75, C14orf132, C17orf58, C18orf32, C19orf33, C19orf53, C1QBP, C1orf21, C1orf56, C21orf91, C3, C5orf15, C5orf24, C9orf78, CA12, CA2, CAB39, CACUL1, CACYBP, CADM1, CALCOCO2, CALM3, CAMK2D, CAMK2N1, CAMLG, CANT1, CAP1, CAPG, CAPN1, CAPN2, CAPS, CAPZB, CARS2, CASK, CASP7, CAST, CAT, CBLB, CBX1, CBX3, CBX6, CCAR1, CCDC124, CCDC125, CCDC144A, CCDC170, CCDC25, CCDC6, CCDC68, CCL2, CCL28, CCL4, CCL5, CCNG1, CCPG1, CCR7, CCS, CCT3, CCT8, CD109, CD151, CD164, CD302, CD44, CD46, CD47, CD55, CD59, CD63, CD81, CD82, CD9, CDC16, CDC37, CDC42, CDC42EP1, CDC42EP4, CDC42SE1, CDC5L, CDH1, CDK13, CDK16, CDK19, CDK2AP1, CDKN1C, CDKN2A, CDKN2D, CDV3, CEBPB, CELF1, CELSR2, CENPX, CEP170B, CEP68, CERS2, CES1, CFAP68, CFAP97, CFD, CFDP1, CFL1, CFLAR, CHCHD10, CHCHD2, CHD1, CHD2, CHI3L2, CHLSN, CHMP2B, CHMP5, CHPF, CIB1, CIBAR1, CIRBP, CISD1, CISD3, CITED4, CKAP4, CKS1B, CLDN3, CLDN4, CLEC2D, CLINT1, CLIP1, CLMN, CLN3, CLNS1A, CLTA, CLTC, CLU, CMBL, CMYA5, CNFN, COA3, COA4, COA5, COL18A1, COLGALT1, COMMD10, COMMD3, COMMD6, COPB1, COPB2, COPS9, COPZ1, COX17, COX20, COX4I1, COX5A, COX5B, COX6A1, COX6B1, COX7A2, COX7C, COXFA4, COXFA4L3, CP, CPE, CPEB4, CPLANE1, CPLX1, CPNE1, CPT1A, CRABP2, CRACR2B, CRAT, CREB3L4, CREG1, CRIP1, CRIP2, CRLS1, CRNKL1, CRYL1, CSAD, CSF3R, CSNK1A1, CSNK1D, CSNK1E, CSNK1G1, CSNK1G2, CSNK2B, CSRP1, CST3, CSTA, CSTB, CTBP2, CTNNA1, CTNNB1, CTNND1, CTSA, CTSB, CTSD, CTSF, CTSZ, CTTN, CUL4A, CUTA, CXADR, CXCL8, CYB5A, CYB5R1, CYB5R3, CYBA, CYBC1, CYBRD1, CYP27A1, DAP, DAP3, DAPK2, DAPK3, DAXX, DAZAP2, DBI, DBP, DCAF10, DCAF4, DCLRE1C, DCPH1, DCTN3, DCTN4, DCTPP1, DCXR, DDA1, DDB1, DDHD2, DDRGK1, DDX17, DDX55, DECR1, DEGS1, DEGS2, DEK, DERL1, DGCR2, DGCR8, DHRS3, DHRS7, DHX29, DHX57, DICER1, DIS3, DLG1, DLG5, DMAC1, DNAJA1, DNAJA2, DNAJB11, DNAJC1, DNAJC15, DNAJC19, DNAJC3, DNAJC8, DNM1L, DNPEP, DNPH1, DNTTIP2, DOC2A, DOCK7, DPCD, DPP9, DSG2, DSP, DST, DSTN, DTNA, DTWD1, DUS1L, DUSP1, DUSP16, DUSP4, DUSP5, DYNC1H1, DYNC2I1, DYNLRB1, DYNLT1, DYNLT3, DYRK1A, EBNA1BP2, EBPL, ECH1, ECHDC2, ECHS1, ECI1, ECI2, EDN1, EDRF1, EEF1A1, EEF1A2, EEF1B2, EEF1E1, EEF1G, EEF2, EFR3A, EGLN2, EGLN3, EGR1, EHD1, EID1, EIF1, EIF2D, EIF2S2, EIF2S3, EIF3A, EIF3B, EIF3D, EIF3E, EIF3J, EIF3K, EIF4A1, EIF4B, EIF4EBP1, EIF4G1, EIF4G2, EIF5, EIF6, ELAVL1, ELF1, ELF3, ELOB, ELOVL1, ELP5, EML4, EMP3, EMSY, ENAH, ENO1, ENPP4, ENPP5, ENSA, EP300, EPAS1, EPB41L1, EPCAM, EPHX1, EPHX2, EPN1, EPPK1, EPRS1, EPS8L1, EPS8L2, ERCC1, ERLEC1, ERO1A, ESD, ESR1, ESYT2, ETFB, ETFRF1, EVA1B, EVA1C, EVL, EWSR1, EXOC7, EZR, F3, FADD, FADS3, FAH, FAM107B, FAM120AOS, FAM162A, FAM169A, FAM174A, FAM204A, FAM20C, FAM217B, FAM91A1, FARP1, FASN, FAXDC2, FBH1, FBP1, FBXL3, FBXO2, FCGRT, FCMR, FCRLB, FDPS, FEM1B, FGD6, FGFR1, FH, FHL2, FKBP2, FKBP4, FKBP5, FLII, FLNA, FLNB, FLYWCH2, FN1, FOS, FOSB, FOXP1, FRMD4A, FRMD4B, FRYL, FSAF1, FTL, FUCA2, FUOM, FUT8, FUZ, FXR1, FXYD1, FYB1, G3BP1, GABARAP, GABARAPL2, GADD45A, GADD45G, GALK1, GALNT3, GAMT, GAPDH, GATA3, GATM, GBP2, GCHFR, GCNT1, GCSH, GDAP1, GDE1, GDF15, GFER, GGA1, GGCT, GGH, GGPS1, GINS2, GIPC1, GLA, GLO1, GLRX2, GLRX3, GLYR1, GMDS, GNAI2, GNAI3, GNAS, GNB2, GNG10, GNL3, GNLY, GNMT, GOLGA2, GOLGA7, GOLGA8A, GOLGA8B, GOLM1, GOSR1, GPAT4, GPATCH2L, GPC1, GPR160, GPRC5A, GPS1, GPX4, GRHPR, GRINA, GRPEL1, GRTP1, GSN, GSPT1, GSTM3, GSTO1, GSTP1, GSTZ1, GTF2I, GTF3A, GTF3C6, GTPBP4, GVQW3, GYPC, GZMA, H1-0, H1-10, H1-2, H1-3, H2AC19, H2AC6, H2AJ, H3-3A, H3-3B, H4C3, HACD1, HACD2, HACL2, HADH, HADHB, HAGH, HAGHL, HAX1, HBS1L, HCFC1R1, HDAC11, HDDC3, HDLBP, HEBP2, HECTD1, HELLS, HERC1, HERC4, HES1, HES4, HEXA, HGS, HGSNAT, HIBCH, HID1, HIF1A, HINT1, HINT2, HIPK2, HIVEP1, HK1, HLA-A, HLA-C, HLA-DPA1, HLA-DPB1, HLA-DRA, HLA-DRB1, HLA-DRB5, HMGB1, HMGB2, HMGB3, HMGCL, HMGN1, HMGN2, HMGXB4, HNMT, HNRNPA1, HNRNPA3, HNRNPAB, HNRNPH1, HNRNPK, HNRNPU, HNRNPUL2, HOMER3, HOOK3, HOPX, HOXB2, HPGD, HPN, HSD17B4, HSD17B6, HSDL2, HSP90AA1, HSP90AB1, HSP90B1, HSPA13, HSPA1A, HSPA1B, HSPA4, HSPA5, HSPA9, HSPBP1, HSPD1, IARS2, ICA1, ICAM1, ID1, ID2, ID3, IDH2, IDH3B, IDS, IER2, IER5L, IFI27, IFI30, IFI35, IFITM10, IFITM3, IFNAR2, IFNGR1, IFT57, IGF1R, IGF2R, IGFBP2, IGFBP3, IGFBP4, IK, IKBKB, IKZF1, IL17RA, IL32, IL6ST, IL7R, ILF2, ILF3, ILK, IMP3, INF2, INPP4B, INPPL1, INSR, IRF2BP2, IRF2BPL, IRF9, IRS1, IRS2, ISG15, ISOC1, ITGA2, ITGB1BP1, ITGB4, ITGB5, ITGB8, ITM2B, ITPR3, ITPRIPL2, ITSN2, JAK1, JPT1, JPT2, JTB, JUN, JUNB, JUND, KANSL1, KAT6A, KCTD17, KDELR1, KDELR2, KDM5C, KGD4, KHK, KHSRP, KIAA0930, KIAA1217, KIDINS220, KIF13A, KIF22, KIF5C, KIFC2, KIN, KLC1, KLF10, KLF12, KLF2, KLF4, KLF5, KLF6, KLHDC2, KLHDC9, KMT2C, KMT5C, KPNA2, KRR1, KRT10, KRT18, KRT19, KRT23, KRT7, KRT8, KTN1, KYNU, LAGE3, LAMA5, LAMB2, LAMB3, LAMP1, LAMTOR1, LAMTOR2, LAP3, LAPTM4A, LAPTM4B, LARP1B, LARP4B, LARP7, LARS1, LCOR, LDHA, LDLRAD4, LDOC1, LEAP2, LEMD2, LENG8, LEO1, LEPROT, LFNG, LGALS1, LGALS3, LGALS3BP, LIMD2, LIMS1, LLGL2, LMCD1, LMF2, LMNA, LMO4, LMO7, LMTK3, LPCAT1, LRG1, LRP10, LRRC41, LRRC59, LRRC75B, LSM1, LSM12, LSM14B, LSM2, LSM4, LSR, LTAP1, LTB, LTBR, LUC7L2, LXN, LY6E, LYPLA1, LYPLAL1, LYRM1, LZTS2, MACF1, MACO1, MACROH2A1, MAGED2, MAGI3, MAL2, MALT1, MAML2, MAN1A1, MANBA, MANF, MAP1LC3A, MAP1LC3B, MAP2K7, MAP3K2, MAP3K4, MAP3K7, MAP3K8, MAP4, MAP9, MAPK1, MAPK3, MAPK6, MAPK9, MAPT, MARCKS, MARCKSL1, MBD2, MBOAT7, MBP, MCCC2, MCL1, MCRIP1, MCRIP2, MCTS1, MCUB, MDH2, MDK, MEA1, MED10, MED13L, MED15, MED17, MED25, MED4, MEF2A, MESD, MESP1, METRN, METRNL, MFSD12, MGAT4A, MGLL, MGMT, MGP, MGST1, MIA3, MICAL1, MICAL2, MICAL3, MICU2, MIDN, MIEN1, MIF, MINPP1, MLPH, MLX, MMAB, MOCS2, MORN2, MPC1, MPC2, MPG, MPHOSPH8, MPLKIP, MPP7, MPRIP, MRFAP1, MROH1, MRPL11, MRPL14, MRPL2, MRPL21, MRPL22, MRPL24, MRPL28, MRPL38, MRPL41, MRPL45, MRPL51, MRPL52, MRPL55, MRPL57, MRPS10, MRPS12, MRPS14, MRPS18B, MRPS21, MRPS24, MRPS30, MRPS33, MRPS34, MRPS35, MS4A7, MSI2, MT-ATP8, MT-CO1, MT-ND1, MT-ND2, MT-ND4, MT-ND4L, MT-ND6, MT1E, MT1F, MT1G, MT1M, MT1X, MT2A, MTDH, MTG1, MTIF3, MTMR4, MTREX, MTSS1, MUC1, MVP, MXD4, MXRA7, MYADM, MYC, MYCBP2, MYH9, MYL12A, MYL12B, MYL6, MYLIP, MYO1C, MYO5C, MYO6, MYOF, MZT2A, N4BP2L2, N4BP3, NAA20, NAA38, NACA, NACC1, NANS, NAP1L1, NAPA, NAPRT, NAPSA, NARF, NARS2, NAT1, NAT14, NAV1, NBEAL2, NCKAP1, NCOA7, NDFIP1, NDFIP2, NDRG1, NDRG2, NDUFA10, NDUFA13, NDUFA2, NDUFA5, NDUFA7, NDUFA8, NDUFAB1, NDUFAF2, NDUFAF3, NDUFB1, NDUFB10, NDUFB2, NDUFB4, NDUFB5, NDUFB6, NDUFB9, NDUFC2, NDUFS4, NDUFS7, NDUFS8, NEDD9, NELFCD, NEMF, NET1, NEU1, NEURL1, NFATC3, NFIA, NFIB, NFIX, NFKBIZ, NFXL1, NGRN, NHERF1, NHERF2, NICOL1, NINJ1, NIPAL1, NIPBL, NIT2, NKG7, NKTR, NMB, NME2, NME4, NMT1, NOL3, NOL4L, NOLC1, NOP53, NOS1AP, NOSIP, NPC2, NPEPL1, NPLOC4, NPM1, NQO2, NR3C1, NR4A1, NRBP2, NRDE2, NRIP1, NSA2, NSD3, NSL1, NT5DC2, NTHL1, NTPCR, NUB1, NUCKS1, NUDC, NUDCD2, NUDT16L1, NUDT2, NUDT3, NUFIP2, NUP153, NUPR1, OAT, OAZ2, OCIAD1, OCIAD2, ODC1, ODF2L, ODR4, OFD1, OGA, OGFR, OPTN, OSBPL2, OSMR, OST4, OTUB1, OTUD1, P4HB, PA2G4, PAAF1, PABPC1, PABPC4, PAFAH1B2, PAFAH1B3, PAGR1, PAIP2, PAK1, PALLD, PAPOLA, PAPSS1, PAPSS2, PARK7, PARP1, PATJ, PAWR, PAXX, PBX1, PCBD1, PCBP1, PCBP2, PCMT1, PCMTD1, PCNX1, PCSK1N, PCSK6, PCSK7, PDE3B, PDE8A, PDIA6, PDLIM1, PDXDC1, PDXK, PDZD11, PDZK1IP1, PEAK1, PEBP1, PERP, PET100, PEX11A, PEX2, PEX26, PFDN1, PFDN2, PFDN4, PFDN5, PFDN6, PFKL, PFKP, PFN1, PFN2, PGK1, PGM2L1, PGP, PGRMC1, PHACTR2, PHC3, PHF1, PHF10, PHF20L1, PHIP, PHKG1, PHLDA1, PHPT1, PHYHD1, PIAS2, PIH1D1, PIK3IP1, PIK3R1, PIK3R3, PIM3, PJA2, PKIB, PKM, PKN1, PKP3, PLAT, PLBD1, PLCG2, PLEC, PLEKHA1, PLEKHA2, PLEKHB2, PLGRKT, PLIN2, PLK2, PLP2, PLPP2, PLPP5, PLSCR1, PLXNB1, PLXNB2, PMEPA1, PMM1, PMP22, PMVK, PNISR, PNKD, PNMA1, PNN, PNPLA6, PNRC2, POLE3, POLR1D, POLR1F, POLR1H, POLR2B, POLR2E, POLR2F, POLR2I, POLR2J3, POLR2L, POLR3GL, POMP, POR, PPA1, PPFIA1, PPIA, PPIB, PPIC, PPIL2, PPME1, PPP1R10, PPP1R12C, PPP1R14B, PPP1R15A, PPP1R16A, PPP2R1A, PPP2R2D, PPP2R5E, PPP4R1, PPP6R1, PPT1, PRDX1, PRDX3, PRDX5, PRDX6, PRKCSH, PRMT1, PRNP, PRP4K, PRPF31, PRPF38B, PRPF40A, PRPF6, PRRG2, PRSS21, PRSS23, PSAP, PSMA6, PSMA7, PSMB2, PSMB3, PSMB4, PSMB6, PSMB7, PSMB8, PSMC4, PSMC5, PSMC6, PSMD1, PSMD4, PSMD8, PSMD9, PSME1, PSME4, PSMG4, PSTPIP2, PTBP1, PTDSS2, PTGES3, PTGR1, PTMA, PTMS, PTPRA, PTPRC, PTPRF, PTPRK, PTS, PUF60, PXMP2, PYCARD, PYCR2, PYGL, PYURF, QDPR, QKI, QPCT, QPRT, RAB11A, RAB11FIP1, RAB14, RAB20, RAB22A, RAB31, RAB32, RAB4A, RAB5C, RAB5IF, RAB6A, RAB8A, RABEP1, RAC1, RACK1, RAD21, RAE1, RAF1, RAMP1, RAN, RANBP1, RAP2B, RARRES1, RARRES2, RASGRP1, RASSF7, RASSF8, RB1CC1, RBBP4, RBBP7, RBM17, RBM25, RBM26, RBM3, RBM4, RBM5, RBMS1, RBMX, RBP1, RBP5, RBPMS, RBX1, RCN1, RDH13, RDX, REEP5, REEP6, RERE, RETREG1, RETREG2, REX1BD, REXO2, RFNG, RGL2, RHEB, RHOB, RHOBTB3, RICTOR, RIDA, RIF1, RIOK2, RMND1, RMND5B, RNASE1, RNASEH2C, RNASEK, RNF103, RNF130, RNF144B, RNF149, RNF181, RNF19A, RNF213, RNF5, RNPEPL1, ROCK1, ROCK2, ROMO1, RPA3, RPL10, RPL10A, RPL11, RPL12, RPL13, RPL13A, RPL14, RPL17, RPL18, RPL18A, RPL19, RPL21, RPL22, RPL22L1, RPL23, RPL23A, RPL24, RPL26, RPL27, RPL27A, RPL28, RPL3, RPL31, RPL34, RPL35, RPL35A, RPL36A, RPL37, RPL39, RPL39L, RPL41, RPL6, RPL7A, RPL7L1, RPL9, RPLP0, RPLP2, RPN1, RPS11, RPS12, RPS14, RPS15A, RPS18, RPS19, RPS2, RPS21, RPS23, RPS26, RPS27, RPS29, RPS3, RPS3A, RPS4X, RPS6, RPS6KA2, RPS6KA3, RPS6KB2, RPSA, RRAS, RRBP1, RRP7A, RSF1, RSL1D1, RSL24D1, RSRP1, RSU1, RTCB, RTL8C, RTN3, RTN4, RUFY1, RUNX2, RWDD1, RXYLT1, S100A10, S100A16, S100A6, S100P, SAC3D1, SACK1H, SAMD4A, SAP18, SAR1B, SARM1, SARNP, SAT2, SBDS, SBF2, SBNO1, SCAF1, SCAND1, SCARB1, SCARB2, SCD, SCGB3A1, SCIN, SCP2, SCRN1, SDC2, SDCBP, SDCBP2, SDCCAG8, SDF2, SDF2L1, SDHB, SDHC, SDHD, SEC22B, SEC61A1, SEC61A2, SEC61B, SEC61G, SEC62, SELENBP1, SELENOM, SELENOP, SELENOS, SELENOW, SELL, SEM1, SEMA3B, SEMA3C, SENP6, SEPHS1, SEPHS2, SERHL2, SERINC1, SERINC2, SERPINA1, SERPINB6, SERPINH1, SERTAD1, SESTD1, SET, SETD5, SF1, SF3B1, SF3B4, SF3B5, SFI1, SGMS2, SGSM3, SH2D3A, SH3BGRL, SH3BP5, SHISA5, SHOC2, SHROOM1, SHROOM3, SHTN1, SIL1, SIN3B, SIPA1, SIPA1L1, SIPA1L2, SIRT7, SKAP1, SKIC3, SKIL, SKP1, SLAIN2, SLC12A2, SLC16A3, SLC16A5, SLC16A6, SLC1A4, SLC20A1, SLC20A2, SLC25A1, SLC25A11, SLC25A37, SLC25A39, SLC25A5, SLC25A6, SLC27A5, SLC2A1, SLC2A3, SLC2A4RG, SLC35A3, SLC35F6, SLC36A4, SLC38A2, SLC39A6, SLC3A2, SLC44A2, SLC4A8, SLC50A1, SLC52A2, SLC5A6, SLC71A1, SLC75A1, SLC8B1, SLCO3A1, SLIRP, SLK, SLMAP, SLPI, SMAD2, SMAD5, SMARCA2, SMARCB1, SMCHD1, SMIM1, SMIM14, SMIM15, SMIM19, SMIM22, SMIM26, SMIM7, SMPD4, SMS, SMYD3, SNAPC2, SNCA, SNRNP200, SNRPC, SNRPD2, SNU13, SNX14, SNX2, SNX3, SNX7, SOCS3, SOD1, SOD2, SON, SORD, SP3, SPAG9, SPARC, SPATS2L, SPCS1, SPINT1, SPINT2, SPOP, SPP1, SPSB3, SPTBN1, SPTSSB, SQSTM1, SRA1, SRGAP1, SRI, SRP19, SRP9, SRPRB, SRRM2, SRSF11, SRSF2, SRSF5, SRSF7, SS18L1, SSBP2, SSBP4, SSR2, ST14, ST3GAL4, ST6GAL1, STARD10, STAT3, STEAP4, STING1, STK25, STMN1, STMN3, STMP1, STOM, STOML2, STX16, STX3, STX7, SUB1, SUCLA2, SUCLG1, SUCLG2, SUCO, SUDS3, SULF2, SUMF2, SURF1, SUSD3, SUSD4, SUZ12, SYF2, SYNCRIP, SYNE2, SYNGR1, SYNGR2, SYNJ2, SYPL1, SYS1, TACC1, TAF1D, TAF7, TAF9, TAGLN2, TALDO1, TANC2, TAOK1, TAOK3, TAPBP, TBC1D4, TBCA, TBCD, TBL1X, TCEA1, TCEA3, TCEAL1, TCEAL8, TCF7, TCIM, TCP1, TEN1, TENT4B, TENT5A, TES, TET2, TF, TFDP1, TFPI, TFPT, TFRC, TGFBR3, TGIF1, THAP12, THAP5, THEM4, TIMM10, TIMM13, TIMP1, TIMP2, TINCR, TIPRL, TLE2, TM2D2, TM4SF1, TM7SF2, TM9SF1, TM9SF2, TMBIM1, TMBIM4, TMBIM6, TMC6, TMCO1, TMED10, TMED4, TMED9, TMEM101, TMEM123, TMEM141, TMEM165, TMEM167A, TMEM176B, TMEM181, TMEM183A, TMEM184B, TMEM230, TMEM238, TMEM256, TMEM259, TMEM43, TMEM45B, TMOD3, TMPO, TMPRSS3, TMSB10, TMSB4X, TMX2, TNFAIP2, TNFRSF12A, TNFSF10, TNNT1, TNRC6B, TNRC6C, TNS3, TOM1, TOMM20, TOMM7, TOP2A, TOP2B, TP53I11, TPD52, TPD52L1, TPM1, TPM4, TPPP3, TPRG1, TPT1, TRABD, TRAM1, TRAP1, TRAPPC2L, TRAPPC5, TRIM47, TRIM8, TRIP12, TRMT112, TSC22D1, TSC22D3, TSEN34, TSPAN13, TSPAN14, TSPAN3, TSPAN4, TSPO, TSPYL2, TSTD1, TTC14, TTC19, TTC3, TTC36, TTC39A, TTC39C, TTC9, TUBA1A, TUBA1B, TUBB2A, TUBB4B, TUFM, TULP4, TXN, TXNDC17, TXNDC5, TXNIP, TYMP, UAP1, UBA1, UBA6, UBAC2, UBB, UBE2B, UBE2D2, UBE2E3, UBE2F, UBE2J1, UBE2L3, UBE2S, UBE2T, UBE2Z, UBL5, UBR5, UCHL3, UCHL5, UCP2, UFC1, UFD1, UFM1, ULK1, UNC13D, UNC93B1, UPF2, UPP1, UQCC2, UQCC5, UQCRC2, UQCRH, UQCRQ, USP22, USP25, USP34, USP36, USP47, USP53, USP6NL, USP9X, UTP20, UTP3, UTRN, UVRAG, VAMP8, VAPA, VAV3, VCL, VDAC1, VDAC3, VGLL4, VIM, VPS13C, VPS25, VPS52, WDFY1, WDR1, WDR45B, WFDC2, WNK1, WSB1, WWC3, WWP1, XBP1, XRCC6, XTBD1, YBEY, YBX3, YIF1A, YIPF3, YIPF5, YME1L1, YWHAE, YWHAQ, YWHAZ, ZBTB7A, ZC2HC1A, ZC3H7B, ZCCHC10, ZCRB1, ZFP36, ZFP36L1, ZFP36L2, ZG16B, ZKSCAN1, ZMAT2, ZMYND11, ZMYND8, ZNF138, ZNF160, ZNF292, ZNF302, ZNF331, ZNF350, ZNF428, ZNF432, ZNF579, ZNF580, ZNF581, ZNF621, ZNF652, ZNF703, ZNF704, ZNHIT1, ZNHIT3, ZNRF1, ZYG11B
